Paper: PMC6690020
Source: Rummagene, which extracts columns of genes from supplementary tables. Genes are given as human symbols even where the study used another organism, and not in the table's order.

Column: Table_1.docx-7-ID
Caption: methylation differs for each subtype, and variation exists in both size and number ( **Additional file 1: Figure S1b**)  DNA methylation status and size of SINEs. a. Box plot of DNA methylation of SINEs, by repeat type. b. Box plot of size of each type of SINE  Click here for additional data file
Genes (5): LMTK1, TP53I3, AMDHD2, CXCR6, MYADM

Column: Table_3.xlsx-sheet-Unnamed_15
Caption: Additional file 3; The results of Pearson's correlation between gene expression and DNA methylation levels  Click here for additional data file
Genes (1100): ZFTRAF1, MYH14, ZNF705D, ALG3, ABHD17A, SIN3A, GMIP, CPQ, POLRMT, ZNF154, ZMYM6, ZNF597, LVRN, BTBD17, TMEM86A, HDLBP, CORO2A, TIGD3, CCDC27, LIME1, ZNF20, TTC12, RPS8, PDE10A, ANKDD1A, SEC63, ESS2, RTCB, RASGRP2, FBXO41, POLR2E, BHMT2, TCL1B, MYL9, DCDC2, INKA2, NFIC, TTLL10, CD8A, MRPL22, ATP5F1D, FGD2, GMPPB, SEPTIN5, RIF1, PKDREJ, ZNF703, CCDC166, PANX2, IGBP1, KCTD15, ARHGAP22, CBARP, OTX1, TSR3, KASH5, ESPNL, SRPRB, TNFRSF10A, TNFRSF10D, FEZF2, L3MBTL2, TMEM121B, P2RY2, RIMS4, BCL6, CFAP65, HPS5, GPR75, HCFC1R1, KCNJ4, ANKK1, ZNF497, SMTN, LHX6, TSPAN11, CD320, ZMYND10, FGFR4, NR2F2, B4GALNT3, MAPK8IP2, BCL6B, CHCHD5, FIBP, GM2A, ROBO3, TCEA3, SST, ITPRIPL2, TEAD2, FZD10, RSPO4, FAIM, MRPL34, ORAI3, NELFCD, AGPAT2, NXNL2, CLDN11, CCDC63, KRABD3, GTPBP6, MRPL15, SCYL1, B3GNT3, DTX1, RGS9, CHFR, NRBP2, TEX2, SLC2A5, CYLD, TIMM13, DGKA, SLC51A, NFIX, SPIRE2, TIAM1, HAS3, LBX2, PPP2R2A, MCM5, HOXD3, THBS4, P4HA1, R3HDM1, OTOP2, TEX12, ST14, ZNF669, STAC2, IGFALS, CPT1B, NIF3L1, IFRD2, ST13, NFE2L3, MBD1, CIRBP, PRDX4, TBC1D14, PLXND1, NTSR1, HIC1, PDS5A, DMC1, LTK, SPAG5, SLC35E2B, FSCN2, SPTAN1, DACT2, TST, ADSS1, TFAP2A, FAM53B, ZNF502, LARP1B, RPL28, ZNF628, DRAM1, TUBA3E, ELOA, BST1, MYBPC3, BNIPL, OTX2, MATCAP1, REC114, SEMA3F, GTF3C6, TM6SF2, DMPK, TRMT1, ZKSCAN3, CFAP53, FTH1, VWA7, SECTM1, FBXO27, COL9A3, RNF115, NSA2, ADRA2A, HOXA10, TPM4, MIOX, ACP7, DACT3, ZFHX3, SELENOO, INTS3, SNX24, RASL10A, RCOR2, BUB1, ZNF337, SLC16A3, DDRGK1, MGMT, SMC1B, WNK1, CRIP1, FOXD1, GAA, PON2, SGCE, LARP4B, GJC1, NDUFV2, CSMD2, SERINC3, SUMO3, ADAMTS5, MORN1, S100A6, KANK4, DHX40, CBLN4, ALOX12B, SEC14L5, TAMALIN, GUCY2D, NYAP1, EMILIN1, ZNF469, GRIN1, CCDC106, CARD10, EIF4H, GPRIN2, OPRL1, ZPBP, AP5B1, ZNF414, PERP, SMARCD3, CDH15, RXFP3, MERTK, HSPA2, HAPLN2, DEF8, RAB37, IGSF11, HACD4, FOXE1, PIP5KL1, KRT7, ADAD2, CYFIP1, SPATC1, AIFM3, WDR45B, ZZEF1, DGKZ, ATAD3A, ZNF470, NR4A2, FOXRED2, AP3M2, CCDC81, PLPBP, LY6K, LIPE, DNMT3A, GGTA1, CD8B, YIPF6, F8A1, UBE2I, SGTA, GALNT10, TACSTD2, PRKACA, ARSG, SORBS3, TMUB1, FRRS1L, CDKN2A, DGKQ, DCUN1D2, LTBR, BOLA3, NT5C, SYNRG, TMEM259, ADGB, RBM38, TMEM121, TRIT1, PLEKHG6, NPAS1, SP140, RIPK3, KLC1, IFNLR1, RBPMS2, TEAD3, CBLN1, SULT2B1, ZNF135, MFHAS1, SPATA2L, RNF157, MATK, SPRED3, MKRN1, AMDHD2, PRDM2, ZNF354B, TENT5B, CCDC85B, SLC39A3, ARHGAP29, POLR2I, LRRC3, RGS14, PRR18, PLK3, NTSR2, DNLZ, MICALL2, ADAM32, LAMA2, SDHB, AARD, TXNL1, SLC75A1, IRX1, IL10RA, FKBP6, ELMO3, ETV1, KCNH6, PLEKHG4B, CTPS2, HRC, LFNG, PYROXD1, FOXF1, METRNL, WNT1, ACTN2, AQP10, WDR55, NRG1, KLHDC4, PAX5, NXPH4, SOHLH1, GPR157, GAS6, SYT1, PGAP6, RAP1GAP, MGAT4B, PIWIL2, TMEM278, SLC12A5, ADAP1, AGMAT, BCL3, EN1, MAFK, P2RY11, CPNE7, MEGF8, SLC12A8, LYRM7, GIPC3, ENTREP3, ABCB10, PPP1CA, LTB4R, RPL39L, PAX6, CLK2, HOXA9, ARHGEF40, HORMAD1, GDI1, HTR1A, LRRC40, REM1, MPP7, SPEG, DYRK1A, EEF1D, SLC18A3, ARHGAP45, GFRA4, PKM, CTNS, ZNF136, DAPK3, CCDC78, ZFP42, TDRD1, SLC7A2, BIRC3, STAC3, CPEB1, STRN4, KHDC1, ZNF660, PNMA6A, ALX3, GJB6, PIGK, NLRP6, NKAIN4, POLR2K, FGD5, MCF2L, CCDC185, FEZ2, CMTM2, ECI1, NDUFB7, LOXL1, ADCY5, NR2E1, ZCCHC24, ERLN, KCNK4, DNMBP, ECE2, ACTB, GPR78, F2R, GPR146, SLC4A3, SSC5D, FADS3, COASY, CEMP1, FOXH1, CCDC86, CDC123, VSTM2L, WDR83, DDAH2, ABCD2, GNB2, CAVIN3, SIT1, LMNB2, PCYT1A, TOR4A, C1QTNF9, ZNF398, CYTL1, PTPN20, TMEM143, OAS3, RIPOR1, KCTD11, PLEKHG5, COL11A2, TMEM95, SCAPER, ITGA3, AIP, LY6G6C, FCGRT, TESMIN, PLPPR3, CUX1, TTC9B, INTS10, NT5DC2, ACTR2, TFAP2D, HSPA1L, NTF3, FIGNL1, ZMYND19, NPY4R, CAPN15, ETFBKMT, TRAPPC1, ID1, GAS2L1, MRPL18, SEMA6C, CCNI2, SEPTIN9, FTSJ3, KCNK10, ITPRIPL1, GNPTG, MTMR4, KCNQ2, GAMT, GTPBP3, GIT1, TNPO2, PMPCA, LTBP3, OSMR, ASB10, PTGER1, IQSEC2, ZNF540, ZNF490, TNFRSF18, STXBP2, ABCA2, SH3BP2, ZNF177, SCNN1D, RADIL, MNMIP1, PUF60, GPER1, PSMC3, GALK1, TET2, DMKN, RASA3, AFAP1, SERPINH1, SOX7, EIF3G, COL14A1, ZNF569, RNF34, CRIPTO, PPP1R2, CFAP44, ICAM5, TOP1MT, SOX8, GMPPA, KCNJ5, GPX4, MN1, SERPINB10, NOC2L, SHE, PCGF6, ZNF696, FOXQ1, KEAP1, TXNL4A, WNT3, ATP9B, UCKL1, FAM89B, ZNF526, SAMD14, HMCES, KLHL17, RNF32, TRIM68, NRBP1, HOXA11, TMCO4, BRF2, NDOR1, GRWD1, SAMD1, BMI1, HOXB13, FDPS, S100A10, ZNF503, ALX4, SULF1, UQCC5, FBXO2, ARHGEF28, SFT2D2, FAAP20, ZFP28, DRD5, SLC39A14, HAPLN3, ARL5A, COBL, MVD, IRF5, HCN4, CHKA, ECHDC3, TLNRD1, FTMT, VIPR1, ELFN2, NCAPH, NINL, YDJC, CNR2, CTDSP2, ADRA2C, SSTR5, TMEM240, PRORP, KRT18, MRI1, SRXN1, TGFBI, RHBDF2, NDUFA11, DCAF6, CSRP1, WNT16, ARID3C, HOXA4, BAIAP3, PEBP1, DHRS4L2, IL4I1, PDE6G, EEF2K, CMYA5, KBTBD13, LZIC, PRKCI, NSD2, DLX5, METTL26, SORD, RTKN, MAP2, AMZ1, GAPDHS, EVC2, BAG3, BCL7C, HMOX2, NR1H2, LRRC24, SPO11, LETM1, SFXN3, FDXR, ZDHHC1, DBP, THBD, RTL6, SGSM1, NUDT16, CTBS, WNK2, DUOX1, SLC43A3, AGBL2, PTER, NPM1, IQCB1, SMAD1, ITGB5, SRPK1, CCND3, TAF11, TNFRSF13C, TMEM106A, HRH2, SDF4, NME3, FXR2, ACTA1, SS18L1, SREBF1, ASPG, PRKCZ, AFG1L, CD164L2, MAZ, ARHGEF25, RPL7A, ACVR2A, NRN1L, ZNF341, KCNH3, SIK1, CD9, GDF1, TDRD12, SNRNP35, PIGS, GUSB, WTIP, PWWP2A, CD46, CGAS, TCP11, PRKCG, SLC6A13, RBM44, PRPF31, CFAP92, PHLDB1, SALL1, URM1, REC8, ZNF175, TIPE1, OTOP1, GSE1, ALLC, CHPT1, HCN2, CORO6, GTF2H4, HOXA5, ARHGEF5, PKP1, ZNF808, HHIP, KCNC1, LRRC75B, NXT1, BORCS5, CA11, AMN, SELENOM, DVL2, ZNF146, RPS6KB2, HSF2BP, PTX4, HELZ2, NKX2-3, CPT1A, SPATA20, TECPR1, SYNJ2, ZNF511, STK24, MMD2, CDH3, SLC16A5, CTXN2, TMEM184A, RAC3, DLK1, DEDD2, SNURF, OXCT2, PRKCH, TAPBP, IL13, ATP5MC2, SCN1B, HES5, GHRH, NSD1, PARP9, DMRT1, POLR2D, GPR6, TMEM160, ACKR3, CBX4, SNX6, PRPF8, TNFRSF25, RFX4, CRB3, PSMB6, ADGRA2, MED16, CADPS2, CBX8, TMEM208, FTL, KAZALD1, CHMP4C, WRAP53, SACK1E, DLGAP3, PCLO, GIMAP2, CHST14, SLC16A13, VSX1, RHOBTB1, LUZP1, ANXA11, CALY, ZBTB12, SPG7, PRIMPOL, SENP2, B3GNT2, GRIN2D, ARHGAP39, SNX17, GPR50, ACAN, TFAP2C, GSX1, CELSR1, RPL36, ZNF517, TBX1, MYO7B, EPO, MPDU1, DDX41, ZNF207, DIO3, TPM2, SLC17A9, TNFRSF12A, PFKP, MPZL1, MELTF, HACD3, ADHFE1, TDRD9, ITPKA, SNCB, BSN, ADGRL4, HTRA4, DCAF11, CAMTA1, LIMK2, DFFA, STOX2, CHST8, HOXA7, SHISA6, ATF1, JMJD8, ANKRD13D, EFCC1, VGLL2, CTDP1, MAP4, FOXC1, ESF1, ISL2, PPIG, SLC25A5, RAB3A, OTUB1, SRD5A2, TUBB8, PDAP1, BHMT, PHETA2, CERS2, HAGHL, CCT3, LRRC20, NTN3, UCN, RANGRF, SLC32A1, RANBP3, IGF2BP3, RRP1, EHBP1, AURKC, SNRPN, HECTD2, LPAR3, CHRND, CHRNB1, RBM10, MAP3K1, CCDC22, SUSD3, BHLHA15, MED30, CORO1A, MORC1, ADAM15, RIN3, SLC19A1, LHX9, ZNF596, CACNG3, RAN, ECE1, MEIS2, FOXF2, AURKAIP1, GPR26, NTN1, NOM1, BCL7B, ADCY4, ERP29, GIGYF1, SIRT6, SCARF2, PPP2R5C, RERGL, DMRTC2, ZDHHC8, ABCD1, KCTD1, MEDAG, ANKRD30B, PRCD, TBCB, TMEM59, ALDH1A3, MEIOC, SOWAHD, TNK1, ZNF701, SLC30A4, EVA1A, GALNT13, COL12A1, PCBP4, SVIP, F10, GBX2, SCAND3, ZNF547, LAMA5, GALNT9, TSTD1, SCRIB, CTF1, PYY, P2RX6, RUFY4, DMRTA2, SPECC1L, PAPLN, CDC34, DOCK1, GALR3, SBNO2, CCNE1, SIX1, HEYL, PDE6B, SLC43A1, HIF1A, SHANK2, TMPRSS2, LDLRAD4, VAX1, ARFRP1, SOX13, VASN, APOB, ICAM4, DUS3L, YBEY, MUC5B, TMEM88, FUZ, EFNB1, SLC17A7, SPATA31E1, PABPC1L, BOK, USP4, NUPR2, MATN3, VTA1, IZUMO4, NPPB, SLC37A1, EXOC3L1, SIPA1, PTGR1, MAPK15, LRRFIP1, S1PR4, OPLAH, MAB21L2, BTBD6, TBKBP1, NDUFA8, IRX3, SMG6, TMEM204, UNC80, ZNF331, TMEM198, XRN2, TNFAIP3, MAPK11, HACL2, NES, RPS17, HSF4, GAL3ST3, PAN2, SLC25A19, CRLS1, MAP3K14, FLNC, LARP7, CATSPERG, TMEM92, PPP1R14B, FBXL6, WDR45, PPP1R11, VMO1, GATA3, SLC25A1, PRRT2, MAPK3, TRAF4, RPS13, KCNG2, RARA, PCYT2, GRID1, PTGER3, PPP6R1, ADAM30, CA12, CDK5R1, ARHGEF17, FAM171A2, EPS8L2, CDK8, CGREF1, ABHD17C, B3GNT7, PIGU, SPATA24, IRF2BP1, WFDC2, CHST2, SYNGR3, LMTK1, SCN4B, MAN1B1, LAYN, XAB2, SNX8, PDCD6, TENT2, FUT4, ALDH16A1, CCNY, ADSS2, MRPL43, ENTPD2, CCDC136, ZAR1, KL, SH2D4A, L3MBTL1, TMC5, ZBTB6, SNIP1, MIB2, ADCY6, ODF2L, SPAG4, ICAM1, DIPK1C, DGKE, TPGS1, TRIM54, PPP3R2, CEP192, DLGAP1, FLVCR2, MATN2, ZNF678, EIF5A, EHBP1L1, CRIP2, ACOT4, ADRA1D, MEST, POM121C, KCNIP3, CHTF18, PHF23, HHEX, NPEPL1, PROSER3, HBQ1, RMND5B, ITM2B, TMEM230, ABHD12B, STK16, WDR24, MAP2K2, LRAT, HSD3B7, FOXR1, SOWAHA, LYL1, SLC67A2, DECR2, NPM3, UNC93B1, CARMIL2
